Paper: PMC10947532
Gene lists read by software from the paper's tables and supplementary files (Rummagene). Names were converted to human gene symbols, whatever the organism studied; row order is not kept.

Column: v319.xml-Table_1-Genes
Genes (46): AIFM2, ALDH16A1, ALDH18A1, ALDH1A1, ALDH1A3, ALDH1B1, ALDH1L1, ALDH2, ALDH3A1, ALDH3A2, ALDH3B1, ALDH4A1, ALDH7A1, ALDH8A1, ALDH9A1, ANXA1, ANXA11, ANXA2, ANXA3, ANXA4, ANXA5, ANXA6, ANXA7, CD63, CD81, CD9, CDH1, CDH11, CDH2, CDH6, FN1, HGFAC, ITGB1, LGALS3BP, LYZ, MAPRE2, NT5E, PARVB, PDCD6IP, PF4, PLEK, SDC1, SDCBP, TFRC, TSG101, VIM

Column: v319.xml-Table_2-Genes
Genes (43): ALDH16A1, ALDH18A1, ALDH1A1, ALDH1A3, ALDH1L1, ALDH2, ALDH3A1, ALDH3A2, ALDH3B1, ALDH7A1, ALDH9A1, ANXA1, ANXA11, ANXA2, ANXA3, ANXA4, ANXA5, ANXA6, ANXA7, CD63, CD81, CD9, CDH1, CDH11, CDH2, CDH5, FN1, GYPC, HGFAC, ITGB1, LGALS3BP, LYZ, MAPRE2, NT5E, PARVB, PDCD6IP, PF4, PLEK, SDC1, SDCBP, TFRC, TSG101, VIM

Column: v319.xml-Table_3-Genes
Genes (42): ALDH16A1, ALDH18A1, ALDH1A1, ALDH1A3, ALDH1L1, ALDH2, ALDH3A1, ALDH3A2, ALDH3B1, ALDH7A1, ALDH9A1, ANXA1, ANXA11, ANXA2, ANXA3, ANXA4, ANXA5, ANXA6, ANXA7, CD63, CD81, CD9, CDH1, CDH11, CDH2, CDH5, FN1, HGFAC, ITGB1, LGALS3BP, LYZ, MAPRE2, NT5E, PARVB, PDCD6IP, PF4, PLEK, SDC1, SDCBP, TFRC, TSG101, VIM
